Paper: PMC6777869
Gene lists read by software from the paper's tables and supplementary files (Rummagene). Names were converted to human gene symbols, whatever the organism studied; row order is not kept.

Column: v1.xml-Table_2-Receptor
Genes (12): KLRK1 KLRC2 STAB1 CLEC1A CLEC1B CD14 CD209 LRP1 KLRC1 TLR4 CD40 TLR2
